Paper: PMC10093815
Gene lists read by software from the paper's tables and supplementary files (Rummagene). Names were converted to human gene symbols, whatever the organism studied; row order is not kept.

Column: ijms-24-06337.nxml--Top_Upregulated_DEGs_Obese_IR-NGT
Caption: upregulated and 387 downregulated DEGs (fold change abs value > 2, p-value ≥ 0.05; **Table 2**)  Top 20 DEGs in obese T2DNameTMEM52CFAP74GABRDARHGEF16TAS1R1CA6SLC25A34CLCNKBPLA2G5GRIK3GJA9NT5C1AHYIAGBL4ELAVL4CDKN2CGLIS1FOXD3TTLL7MCOLN3GBP7UBL4BCHIACASQ2PHGDHCIARTRORCS100A1NUP210LDCST2NHLH1TSTD1SPATA46FAM78BMAELSLC19A2AXDND1GLULADORA1LEFTY2COQ8ATRIM67NTSR2LPIN1VSNL1APOB
Genes (15): CCDC54 CEACAM20 COMP CTAG2 DEUP1 DPYSL4 HOXD10 PMCH RNF17 RPP21 TBC1D3E TBC1D3K TMEM215 TRIM39-RPP21 ZNF723

Column: ijms-24-06337.nxml--Unnamed_3
Genes (46): ADORA1 AGBL4 APOB ARHGEF16 AXDND1 CA6 CASQ2 CDKN2C CFAP74 CHIA CIART CLCNKB COQ8A DCST2 ELAVL4 FAM78B FOXD3 GABRD GBP7 GJA9 GLIS1 GLUL GRIK3 HYI LEFTY2 LPIN1 MAEL MCOLN3 NHLH1 NT5C1A NTSR2 NUP210L PHGDH PLA2G5 RORC S100A1 SLC19A2 SLC25A34 SPATA46 TAS1R1 TMEM52 TRIM67 TSTD1 TTLL7 UBL4B VSNL1

Column: ijms-24-06337.nxml--Top_Upregulated_DEGs_Obese_T2D
Genes (41): ARMH2 CA1 CAMP CBLIF CMTM2 COMP DEFA1B EGFL6 FCGR3B FUT7 GYPB HBA1 HBB HBD HBG2 HBM HBQ1 IFIT1B ITLN1 IZUMO3 JCHAIN KCNA10 KLF1 KLRC4 KRT72 LCN1 LY6G6F MAG MMP7 NPFF POPDC3 PTPRN RIPPLY2 RUMY3 S100A8 S100P SLC4A1 TMEM132D TMEM215 TRIM10 ZNF723
